Source: Rummagene, which extracts columns of genes from supplementary tables. Genes are given as human symbols even where the study used another organism, and not in the table's order.

Genes (7): SLITRK1 AGTR1 HTR3E ESR1 HLA-G DHFR FGF20
Column: v1.xml-Table_2-Target_gene

Paper: PMC3001138
